Source: Rummagene, which extracts columns of genes from supplementary tables. Genes are given as human symbols even where the study used another organism, and not in the table's order.

Genes (7): CD14, SELL, NCAM1, CD8A, PTPRC, CD19, CD38
Column: 41598_2022_13812_MOESM9_ESM.xlsx-Sheet3-Supplementary_table_5_FACS_panel
Caption: Supplementary Table 5

Paper: PMC9197976
